Paper: PMC2939981
Source: Rummagene, which extracts columns of genes from supplementary tables. Genes are given as human symbols even where the study used another organism, and not in the table's order.

Column: v1.xml-Table_1-CYP-isoform
Genes (18): CYP7B1 CYP2E1 CYP1A2 CYP2A6 CYP8B1 CYP4A11 CYP4V2 CYP2C8 CYP2J2 CYP3A4 CYP2C9 CYP4F12 CYP4F3 CYP2B6 CYP20A1 CYP4F2 CYP51A1 CYP4F11

Column: v1.xml-Table_2-CYP-isoform
Genes (17): CYP4F11 CYP4V2 CYP1A2 CYP2C8 CYP3A4 CYP2J2 CYP8B1 CYP2C9 CYP4F2 CYP51A1 CYP2B6 CYP2E1 CYP20A1 CYP7B1 CYP4A11 CYP2A6 CYP4F12
